Paper: PMC13552273
Source: Rummagene, which extracts columns of genes from supplementary tables. Genes are given as human symbols even where the study used another organism, and not in the table's order.

Column: v1.xml-Table_1-Genes
Genes (5): MAP1LC3A, BECN1, ATG5, BCL2, CASP9
